Paper: PMC7693546
Gene lists read by software from the paper's tables and supplementary files (Rummagene). Names were converted to human gene symbols, whatever the organism studied; row order is not kept.

Column: Table_8.DOCX-0-Unnamed_0
Caption: Src family tyrosine kinase, and CXCR4 (C-X-C motif chemokine receptor 4) (Figure 8 and **Supplementary Table S8**)  Validation of LN onset-related hub genes in GSE32591  Click here for additional data file
Genes (18): FPR2, ITGAM, CXCR4, CD44, VCAM1, FCGR3B, ITGB2, C3, LYN, FYN, CD28, IL10, MYD88, CCL2, CD40, LCP2, STAT3, RAC2
